Gene lists read by software from the paper's tables and supplementary files (Rummagene). Names were converted to human gene symbols, whatever the organism studied; row order is not kept.

Genes (1937): AADAT, AAK1, AAMDC, ABCA1, ABCA13, ABLIM1, ABR, ABRAXAS2, ABT1, ACAN, ACOX3, ACOXL, ACSL1, ACSL6, ACSM2B, ACSS3, ACTBL2, ACTL6A, ACTN4, ACTR2, ACTRT1, ACVR2A, ADAM10, ADAM22, ADAMTS20, ADAMTSL1, ADARB2, ADCY1, ADCY2, ADCY8, ADGB, ADGRF5, ADGRG5, ADGRL2, ADGRL3, ADGRV1, ADORA2B, ADRA2A, ADRB1, AFAP1, AFF1, AGAP1, AGBL1, AGBL4, AGER, AGFG1, AGMAT, AGMO, AGO2, AGPAT3, AGR2, AHCYL2, AHI1, AHSP, AJAP1, AKAP1, AKAP10, AKAP13, AKR1C1, ALCAM, ALDH1A2, ALDH1A3, ALDH1B1, ALDH1L1, ALG10, ALG10B, ALG12, ALK, ALOX12B, AMACR, AMBRA1, AMOT, AMOTL2, AMPD3, ANAPC5, ANK1, ANK2, ANK3, ANKFN1, ANKRD30B, ANKRD31, ANKRD44, ANKRD55, ANKRD6, ANO1, ANO3, ANO6, ANXA10, ANXA2R, ANXA5, ANXA6, APBA1, APBA2, API5, APOB, APOBEC1, APOLD1, AQP3, ARAP1, ARAP2, ARAP3, ARFGEF2, ARHGAP10, ARHGAP20, ARHGAP22, ARHGAP5, ARHGEF28, ARHGEF33, ARHGEF37, ARHGEF4, ARID4A, ARID5B, ARL2BP, ARMC2, ARPIN, ARPIN-AP3S2, ARRDC4, ART5, ASB3, ASH1L, ASPH, ASPSCR1, ASTN1, ASTN2, ASXL3, ATG4C, ATG5, ATG7, ATP10A, ATP10B, ATP10D, ATP1B1, ATP5MC1, ATP6V1B2, ATP8A1, ATP8A2, ATXN1, ATXN1L, ATXN2, AUTS2, AXL, AZIN1, B3GAT1, B3GNT6, B4GALT5, B4GALT7, BAG6, BARX1, BASP1, BBS1, BCAP29, BCAS3, BCAT1, BCHE, BCL11A, BCL11B, BCOR, BEND4, BHLHE22, BIK, BIN1, BLCAP, BLK, BMAL1, BMP2, BMP2K, BMP4, BMP7, BNC2, BOD1L1, BPNT2, BPTF, BRAP, BRD1, BRD3, BRINP1, BRMS1L, BTBD8, BTN3A2, BTNL2, BUD13, C1orf94, C3orf18, C5, C6orf15, C7orf25, CA10, CA6, CABCOCO1, CACNA1A, CACNA1C, CACNA1E, CACNA2D1, CACNB2, CACNB4, CACUL1, CADM1, CADM2, CALCB, CALCRL, CALN1, CAMK1G, CAMKK2, CAMKMT, CAND1, CARD18, CARMIL1, CASC3, CASP3, CAST, CAV2, CBLB, CBLN2, CBLN4, CCDC12, CCDC18, CCDC198, CCDC6, CCDC60, CCDC77, CCDC8, CCKAR, CCL17, CCL25, CCL26, CCM2L, CCND2, CCNG2, CCNI, CCR2, CCR8, CCSER2, CCT8L2, CCZ1B, CD180, CD28, CD2AP, CD300C, CD47, CD70, CDC123, CDC40, CDC7, CDCA7L, CDH11, CDH12, CDH13, CDH18, CDH19, CDH2, CDH22, CDH26, CDH4, CDH5, CDH6, CDH7, CDH8, CDH9, CDK13, CDK17, CDK5RAP1, CDK5RAP2, CDKAL1, CDR2L, CDSN, CELF2, CELF4, CEMIP2, CENPC, CEP120, CEP128, CERKL, CFAP126, CFDP1, CHD1, CHD2, CHD7, CHD9, CHL1, CHMP3, CHN2, CHP1, CHRM2, CHRM3, CHRNA9, CHST5, CHST8, CISD1, CIT, CITED2, CLCA2, CLDN23, CLEC10A, CLEC16A, CLHC1, CLINT1, CLOCK, CLSTN2, CMPK2, CMTM6, CNKSR2, CNNM2, CNTN1, CNTN3, CNTN4, CNTN5, CNTN6, CNTNAP2, CNTNAP4, CNTNAP5, COA1, COBL, COG5, COL11A2, COL15A1, COL21A1, COL22A1, COL23A1, COL28A1, COL4A2, COLGALT1, COPG2, COPZ1, COQ10B, COQ2, CORIN, COX19, COX7C, COXFA4, CPA3, CPM, CPNE4, CPNE5, CPOX, CPPED1, CPVL, CPXM2, CRACDL, CRADD, CRB1, CRBN, CREB5, CRHR1, CRIM1, CRIPT, CRISP1, CRPPA, CRTC3, CRYGB, CRYZL1, CSE1L, CSF3R, CSGALNACT1, CSMD1, CSMD3, CST1, CST7, CSTA, CTAGE1, CTBP1, CTBP2, CTDSP2, CTH, CTNNA1, CTNNA2, CTNNA3, CTNNB1, CTNND1, CTNND2, CTPS1, CTSC, CTSL, CTTNBP2, CTTNBP2NL, CTXND1, CUL1, CWF19L2, CX3CL1, CXADR, CXCL13, CXCL9, CXCR4, CXCR5, CYB5B, CYFIP1, CYLC1, CYP2C9, CYP39A1, CYP7B1, CYYR1, DAB1, DAD1, DAG1, DAW1, DBI, DCC, DCK, DCPH1, DCT, DDAH1, DDR1, DDX18, DEFB115, DEFB129, DEFB136, DENND1A, DENND1B, DEPDC1, DEPTOR, DERA, DEUP1, DGKI, DHRS4, DHX34, DIAPH1, DIAPH3, DIO2, DIO3, DIP2C, DIPK1A, DKK3, DLC1, DLG2, DLGAP1, DLGAP2, DLGAP5, DMC1, DMP1, DNAH5, DNAH9, DNAI3, DNAJB9, DNAJC1, DNAJC10, DNAJC16, DNAJC21, DNAJC24, DNAJC25, DNAJC5B, DNM2, DOCK1, DOCK10, DOCK3, DOCK4, DOCK8, DOK5, DOK6, DOP1B, DPP10, DPP6, DPY30, DPYD, DPYSL3, DPYSL5, DRD2, DRG1, DSC3, DSCAM, DSCAML1, DSEL, DSG3, DSP, DTHD1, DTNA, DUSP22, DUSP5, DYM, DYNC2H1, DYNC2I1, DYNLRB2, DYRK1A, DZIP1L, E2F7, EBF1, EBF4, ECE1, EDDM3B, EDEM1, EDIL3, EDNRB, EEF1B2, EEF1E1, EEPD1, EFNA5, EFR3A, EGF, EGFLAM, EGFR, EGLN3, EHMT2, EIF2B3, EIF3D, EIF3H, EIF4ENIF1, EIF4G3, EIPR1, ELAVL2, ELFN1, ELL2, ELMO1, ELOC, ELOVL5, EMX2, EN1, ENAH, ENC1, ENPP3, ENTPD5, EOMES, EPAS1, EPB41, EPB41L4B, EPHA5, EPHA7, EPHB1, EPSTI1, ERBB4, ERBIN, ERC2, ERCC6L2, ERG, ERI1, ERMARD, ESR2, ESRRG, ETS1, ETV1, EXO1, EXOC2, EXOC6, EXT1, EYA1, EYS, EZR, FA2H, FABP2, FAH, FAM117B, FAM120A, FAM120AOS, FAM120B, FAM167A, FAM174A, FAM178B, FAM184B, FAM20A, FAM241A, FAM43A, FAM81A, FANCL, FAS, FASTKD4, FAT3, FAT4, FBLN1, FBN2, FBP1, FBXL17, FBXO21, FBXO33, FBXO38, FBXW10, FBXW11, FCGR2B, FCHSD2, FCRL3, FDX1, FGF10, FGF14, FGF18, FGF9, FGFR2, FGL1, FHIT, FHL2, FIGN, FKBP1C, FLRT2, FMC1-LUC7L2, FMNL2, FNDC1, FNDC3B, FOXA2, FOXE1, FOXF1, FOXF2, FOXL1, FOXN2, FOXO1, FOXP1, FREM3, FRG1, FRG2C, FRK, FRMD1, FRMD4A, FRMD6, FRRS1L, FSHR, FSTL5, FTCDNL1, FTMT, FTO, G3BP1, GAB1, GABBR1, GABRB1, GABRB3, GABRG1, GABRG2, GABRR1, GADD45G, GALC, GALK2, GALNT7, GALNTL5, GALNTL6, GAP43, GATA3, GATD1, GCFC2, GDA, GDPD3, GET1, GFOD1, GGT1, GHR, GHRHR, GIMAP6, GIN1, GINS3, GIT2, GJA3, GLI2, GLI3, GLIS3, GLS, GMDS, GMNC, GNA12, GNA14, GNAI1, GNB1, GNB4, GNG2, GNGT1, GNPDA2, GOLGA7, GOLM1, GON4L, GORAB, GOT2, GPALPP1, GPC5, GPC6, GPCPD1, GPHB5, GPHN, GPR161, GPR85, GPR88, GPRC5B, GPRIN3, GPX6, GRB14, GRHL3, GRIA1, GRIA4, GRID1, GRID2, GRIK1, GRIK2, GRIN2A, GRIN2B, GRIN3A, GRM3, GRM8, GSC, GSDMC, GTF2IRD1, GTF3A, GUCY1A2, GYPC, GYPE, H2BC11, H2BC13, H2BC15, H2BC4, H3-3A, H3Y1, H4C8, HABP2, HAS2, HAUS8, HAVCR1, HAVCR2, HCK, HDAC2, HDAC9, HDGFL1, HEATR3, HECW1, HELLS, HEMK2, HERC2, HERPUD1, HIBCH, HIF3A, HIGD1A, HIPK2, HIVEP3, HJURP, HJV, HLA-A, HLA-B, HLA-C, HLA-DMA, HLA-DMB, HLA-DOB, HLA-DPA1, HLA-DPB1, HLA-DQA1, HLA-DQA2, HLA-DQB1, HLA-DQB2, HLA-DRA, HLA-E, HLA-F, HLA-G, HMCN1, HMGA1, HMGN1, HMGN4, HMHB1, HNF4G, HNRNPA3, HNRNPAB, HNRNPF, HORMAD1, HORMAD2, HOXB13, HRH4, HS3ST1, HS3ST3B1, HS3ST4, HS6ST1, HS6ST3, HSD11B1, HSD17B8, HSD3B1, HSPA8, HSPB3, HTR1A, HTR1B, HTR2A, HTR4, HTR7, HTT, IBTK, ICAM1, ICAM5, ICOSLG, ID2, ID4, IDNK, IER3, IFI27L1, IFI44L, IFITM2, IFITM3, IFT54, IGF2BP2, IGF2BP3, IGF2R, IGFBP3, IGSF3, IKBKB, IKZF2, IKZF3, IL10RA, IL12A, IL12B, IL12RB2, IL17A, IL1R2, IL1RAP, IL1RAPL1, IL26, IL2RA, IL33, IL5, IL6, IL6R, ILDR2, IMPG2, INPP4B, INPP5B, INTU, IPMK, IPO11, IPO7, IPO8, IQCJ, IQSEC1, IRAG2, IRS2, IRX1, IRX2, IRX3, ISL1, ISM1, ITGA4, ITGB6, ITLN1, ITLN2, ITPKB, ITSN1, ITSN2, JADE2, JAK1, JARID2, JAZF1, JCAD, JRKL, JUN, KANK1, KANSL1, KAT6B, KAZN, KCNA4, KCNC4, KCND2, KCND3, KCNE4, KCNH2, KCNH5, KCNJ6, KCNK10, KCNK5, KCNMA1, KCNMB2, KCNMB4, KCNQ3, KCNQ5, KCNT2, KCNU1, KCNV1, KCTD6, KCTD7, KCTD8, KDM4A, KDM4B, KDM4C, KDM5A, KHDRBS3, KIAA0586, KIAA1217, KIAA1958, KIF17, KIF21B, KIF27, KIF5C, KIR2DL4, KIRREL3, KLF12, KLF4, KLF6, KLF7, KLF9, KLHL1, KLHL14, KLHL20, KLHL24, KNG1, KPNA2, KPNA7, KRT19, KSR2, L3MBTL3, L3MBTL4, LAMA3, LARGE1, LCLAT1, LCORL, LCP2, LDB2, LDHC, LDLRAD4, LEF1, LEP, LGI1, LGR5, LHFPL4, LILRB4, LIN7A, LIN7C, LINGO1, LINGO2, LITAF, LLPH, LMBR1, LMBRD1, LMCD1, LMF1, LMNA, LMNB1, LMO7, LMX1A, LMX1B, LPAR4, LPIN1, LPP, LPXN, LRCH1, LRFN2, LRFN5, LRIG1, LRIG3, LRMDA, LRP1B, LRPAP1, LRRC32, LRRC3B, LRRC4C, LRRC55, LRRC7, LRRIQ3, LRRTM3, LRRTM4, LRTM3, LSAMP, LSM3, LSM5, LSM6, LUC7L2, LUZP2, LY6E, LYST, LYZL1, LZTS1, MACF1, MACROD2, MAD2L1, MAF, MAFB, MAGI1, MALT1, MAML2, MAML3, MAN1A2, MANEA, MANSC1, MAP1LC3C, MAP2, MAP2K1, MAP3K1, MAP3K10, MAP3K7, MAP4K3, MAPRE2, MARCHF1, MARCHF8, MARCKS, MARK3, MARS2, MARVELD3, MAT2B, MBIP, MBNL1, MCC, MCM3, MCPH1, MDGA2, ME1, MED1, MED10, MED13L, MED27, MEF2C, MEGF9, MEI1, MEI4, MEIS1, MEIS2, MELK, MELTF, MEP1A, METTL15, METTL16, MEX3B, MEX3C, MGA, MGAT4C, MGAT5, MGLL, MGST2, MGST3, MICA, MICB, MICU1, MIEF2, MITF, MLLT1, MLN, MMP20, MMRN1, MMS22L, MMUT, MNT, MOBP, MOGAT1, MOGAT2, MOXD1, MPDZ, MPP7, MRE11, MRGPRX2, MRPL32, MRPL39, MRPS21, MSH2, MSRA, MSRB3, MST1R, MTERF4, MTHFD1L, MTMR9, MTOR, MTPN, MTUS2, MUC2, MUC21, MUC22, MUSK, MYBPC1, MYC, MYCN, MYH11, MYO1B, MYO1D, MYO1G, MYO3A, MYO7A, MYOCD, NAB1, NAF1, NAGK, NALCN, NAPB, NARF, NAV1, NAV3, NBAS, NBEA, NCALD, NCAM2, NCAPG2, NCOA1, NCOA2, NCOA3, NCOA7, NCOR1, NCOR2, NDC80, NDST4, NDUFB4, NDUFS1, NEBL, NECAB1, NECAP2, NECTIN3, NEDD1, NEDD4L, NEGR1, NEK2, NELL1, NETO1, NEURL1B, NEUROD1, NFATC2, NFE2L3, NFIC, NFIL3, NFKBIL1, NGF, NID2, NIPA1, NKAIN2, NLGN1, NLGN3, NLGN4X, NLRC5, NLRP12, NLRP3, NMBR, NMRK2, NMS, NOCT, NOL10, NOL11, NOL4L, NOP58, NOS2, NOTCH3, NOVA1, NPAS3, NPHP4, NPR1, NPR3, NPS, NPY, NPY1R, NPY2R, NR1D2, NR2E3, NR2F1, NR2F2, NR3C1, NRCAM, NRG3, NRN1, NRP1, NRSN1, NRXN1, NSL1, NSUN3, NT5C1B, NT5C2, NTM, NTN4, NUBPL, NUDT12, NUDT13, NUDT3, NUF2, NUP107, NUP205, NUP35, NUP88, NUP93, NUP98, NUSAP1, NWD2, NXN, NXPH2, OAT, OCM2, OIP5, OLA1, OLAH, OLFM4, OLIG3, ONECUT2, OPCML, OPN5, OPTN, OR11H1, OR11H12, OR12D3, OR14J1, OR2AG2, OR2B6, OR2H1, OR2J1, OR2J3, OR5V1, OR6M1, ORAI1, OSBPL10, OSMR, OTOA, OTOF, OTOL1, OTUD6A, OTUD7A, OTULIN, OTULINL, OXSM, P4HA2, PABPC1L, PABPC4L, PACRG, PAFAH1B2, PAH, PAK1, PAK2, PALD1, PAMR1, PAPPA, PARD3, PARP8, PARVB, PAX5, PBRM1, PBX3, PCCB, PCDH10, PCDH15, PCDH17, PCDH7, PCDH9, PCDHGA1, PCDHGA10, PCDHGA2, PCDHGA3, PCDHGA4, PCDHGA5, PCDHGA6, PCDHGA7, PCDHGA8, PCDHGA9, PCDHGB1, PCDHGB2, PCDHGB3, PCDHGB4, PCDHGB5, PCDHGB6, PCDHGB7, PCF11, PCK1, PCM1, PCSK2, PCSK5, PCYT1A, PDCD6IP, PDE10A, PDE4B, PDE4D, PDGFA, PDGFD, PDIA4, PDIA5, PDIK1L, PDK1, PDK4, PDP1, PDS5B, PDX1, PDZK1IP1, PEDS1, PEDS1-UBE2V1, PEX2, PGGT1B, PGLYRP3, PHAX, PHF11, PHF14, PHF19, PHLPP1, PICALM, PIEZO2, PIK3C3, PIK3CB, PIK3CD, PIK3CG, PIK3R5, PINX1, PIP5KL1, PKDCC, PKHD1, PKNOX2, PKP4, PLA2G4A, PLA2G4D, PLB1, PLCE1, PLCG2, PLCL1, PLCL2, PLEKHA6, PLEKHG1, PLEKHG7, PLG, PLGRKT, PLOD2, PLPP4, PLPPR5, PMCH, PMS2, PNLDC1, PNPLA8, PNPO, PNPT1, PODXL2, POFUT2, POGK, POLG, POLR1D, POM121C, POM121L12, POM121L2, POP1, POT1, POTED, POU3F1, POU3F2, POU3F3, POU5F1, POU5F1B, POU6F2, PPARG, PPARGC1A, PPHLN1, PPM1L, PPP1R17, PPP1R18, PPP2R2B, PPP2R2C, PPP2R2D, PPP2R5A, PPP2R5E, PPP3CC, PPP3R1, PPP4R4, PRAG1, PRDM14, PRDM5, PRDM9, PRELID2, PRELID3A, PREP, PREX1, PRIM2, PRKACB, PRKAG2, PRKAR2A, PRKCA, PRKCE, PRKCQ, PRKD1, PRKD3, PRKG1, PRKG2, PRKN, PRKRIP1, PRL, PRMT6, PROCR, PROM1, PRORP, PRPH2, PRR32, PRSS1, PRSS16, PRSS48, PRSS58, PSAP, PSAT1, PSEN2, PSMG1, PSORS1C1, PTBP2, PTBP3, PTCH1, PTGER3, PTK2, PTK2B, PTN, PTPN1, PTPN20, PTPRC, PTPRD, PTPRG, PTPRJ, PTPRM, PTPRS, PTPRT, PTTG1, PUS10, PXDNL, PXYLP1, PYDC2, QDPR, QRSL1, R3HDM2, RAB11FIP2, RAB27B, RAB38, RAB3B, RAB3C, RAB3GAP1, RABEP1, RAD18, RAD21, RAD51B, RALGPS2, RALY, RALYL, RANBP10, RANBP17, RAP1A, RAP1GAP2, RAPGEF4, RAPGEF6, RARB, RASA3, RASAL2, RASGEF1B, RASGRF2, RASSF10, RASSF8, RB1CC1, RBBP8, RBFOX1, RBFOX2, RBM17, RBM43, RBM5, RBM6, RBMS3, RBMXL2, RCBTB1, RCL1, RCOR3, RDH10, REEP3, REEP5, RELN, REM1, RERE, REST, RFC4, RFLNA, RFTN2, RGS3, RGS6, RGS7, RGSL1, RHOJ, RHPN2, RIMS1, RIOK2, RIPK2, RIPOR2, RMDN3, RMI2, RMND5A, RNASEH1, RNASEH2B, RNF103-CHMP3, RNF144A, RNF17, RNF183, RNF32, ROBO1, ROBO2, ROBO3, ROCK1, ROR2, RPL34, RPL6, RPS10-NUDT3, RPS12, RPS6KA2, RPTOR, RRAGC, RRP12, RSF1, RSPH14, RSPH3, RSPO1, RSPO3, RSRC1, RTCA, RTEL1, RUNX1, RWDD3, RXRA, RYBP, RYK, RYR2, RYR3, S100A11, SALL3, SAMSN1, SAP130, SATB1, SATB2, SCAND3, SCARA5, SCHIP1, SCNN1G, SCP2, SCYL1, SDC1, SDHAF3, SDK1, SEC13, SEC14L5, SEC16B, SEC24A, SEC24B, SEL1L, SEMA3D, SEMA6A, SEMA6D, SENP2, SEPTIN9, SETD1A, SETD7, SF3A3, SFMBT2, SFRP2, SGCD, SGCG, SGCZ, SGK1, SH2D1A, SH2D4B, SH3BGR, SH3BP4, SH3D19, SHANK1, SHISA3, SHISA6, SHISA9, SHTN1, SI, SIK3, SIL1, SIM1, SIPA1L2, SIRPA, SKAP2, SLC10A2, SLC13A1, SLC15A5, SLC16A1, SLC16A3, SLC16A7, SLC17A3, SLC18A1, SLC1A2, SLC20A2, SLC22A23, SLC22A4, SLC23A2, SLC24A5, SLC25A13, SLC25A24, SLC25A28, SLC25A3, SLC26A3, SLC27A2, SLC27A6, SLC28A1, SLC28A3, SLC30A5, SLC30A7, SLC30A8, SLC30A9, SLC35F3, SLC35G2, SLC35G5, SLC39A10, SLC39A14, SLC45A1, SLC4A3, SLC51A, SLC6A15, SLC6A4, SLC7A10, SLC7A11, SLC7A6, SLC7A6OS, SLC8A1, SLC9A8, SLC9A9, SLC9C2, SLCO1B3, SLCO3A1, SLCO4C1, SLCO6A1, SLIT2, SLIT3, SLITRK3, SLITRK5, SLITRK6, SMAD1, SMAD3, SMAD5, SMARCA1, SMARCA2, SMC1B, SMC2, SMCO1, SMG5, SMG6, SMIM12, SMIM21, SMO, SMOC2, SMPDL3A, SMYD3, SNRPC, SNRPD3, SNRPN, SNTB1, SNX10, SNX13, SNX18, SNX24, SNX29, SNX9, SOCS3, SOCS6, SOD3, SORBS2, SORCS1, SORCS3, SOX11, SOX17, SOX5, SP3, SP4, SPACA1, SPAG1, SPAG17, SPAG6, SPANXA1, SPATA13, SPATA31A6, SPATS2L, SPECC1, SPECC1L, SPG11, SPPL3, SPRY2, SPTA1, SPTBN1, SRA1, SRFBP1, SRGAP1, SRGAP2, SRP19, SRPK2, SRSF12, SSBP2, SSBP3, ST3GAL3, ST3GAL5, ST6GAL1, ST6GAL2, ST6GALNAC2, ST6GALNAC3, ST8SIA2, STAB2, STAC, STAG1, STAG2, STAM, STARD13, STAT1, STAT4, STIL, STIM2, STK10, STK11, STK24, STK33, STK38L, STMND1, STON2, STT3B, STXBP5, SUCLA2, SUDS3, SUGP1, SULF1, SULT4A1, SUN2, SUPT16H, SUPT3H, SUSD2, SVIL, SYNE1, SYNE2, SYNPR, SYT1, SYT10, SYT4, SYT6, SYT8, TAC1, TACR2, TAF3, TAFA5, TAGAP, TAL1, TANC2, TANGO6, TAOK2, TAOK3, TBC1D2, TBCA, TBCEL, TBKBP1, TBL1XR1, TBPL2, TBX18, TBX3, TCEA1, TCEANC2, TCERG1L, TCF12, TCF4, TCTN2, TEF, TEKT2, TENM2, TENM3, TENT4A, TENT5A, TESMIN, TET1, TF, TFAP2A, TFAP2C, TFRC, TGFA, THAP5, THBS1, THBS4, THRB, THY1, TIAM1, TIGD2, TJP2, TLCD4-RWDD3, TLE1, TLE3, TLE4, TLL1, TLN2, TLR8, TMC1, TMC2, TMED10, TMEFF2, TMEM106B, TMEM131, TMEM132B, TMEM132C, TMEM132D, TMEM161B, TMEM167A, TMEM170A, TMEM215, TMEM229A, TMEM235, TMEM26, TMEM45B, TMEM51, TMEM61, TMPO, TMPRSS15, TNC, TNFAIP3, TNFSF11, TNFSF14, TNFSF8, TNKS, TNKS2, TNNT2, TNR, TNRC6A, TNS3, TNXB, TOP1, TOP6BL, TOPAZ1, TOR1B, TOX, TOX3, TP63, TPO, TPTE2, TRAF3, TRAF3IP2, TRAM1L1, TRAPPC12, TRAPPC9, TRH, TRHDE, TRIB1, TRIM15, TRIM26, TRIM27, TRIM34, TRIM43, TRIM55, TRIM6-TRIM34, TRIM9, TRIOBP, TRIP13, TRMO, TRPA1, TRPM3, TRPS1, TSBP1, TSGA10IP, TSHZ1, TSLIG3A, TSPAN14, TSPAN18, TSPAN2, TSPAN8, TTC12, TTC3, TTC8, TTLL7, TUBA3C, TUFT1, TUSC3, TVP23A, TXNDC16, TXNRD1, UACA, UBD, UBE2D3, UBE2E2, UBR1, UEVLD, UFM1, UGGT1, UGGT2, UGP2, UGT2B10, UGT8, ULK4, UNC5B, UNC5D, UPF2, UPP2, UQCRFS1, USH2A, USO1, USP18, USP20, USP22, USP24, USP3, USP38, USP9Y, UTP23, UTS2B, VAPB, VCAM1, VMP1, VPREB1, VPS13B, VPS13C, VPS36, VPS41, VPS45, VPS50, VPS54, VRK1, VRK2, VSTM2A, VWA1, VWA3B, VWA8, VWC2, WASF3, WBP1L, WDR20, WDR36, WDR7, WDR70, WDR72, WDR83, WDR83OS, WEE1, WFDC9, WIPF2, WIPF3, WIPI2, WNK2, WNT8B, WWC1, WWOX, XIRP2, XKR4, XKR6, XPNPEP1, XPO1, XRN2, XYLT1, YPEL5, YTHDF3, ZBBX, ZBED6, ZBTB37, ZBTB7A, ZC3H11A, ZCCHC14, ZDHHC17, ZDHHC19, ZDHHC20, ZEB2, ZFAND5, ZFHX3, ZFP37, ZFP42, ZFP90, ZIC1, ZIC4, ZIM2, ZMYND8, ZNF148, ZNF184, ZNF254, ZNF280B, ZNF281, ZNF322, ZNF385D, ZNF391, ZNF404, ZNF438, ZNF479, ZNF516, ZNF521, ZNF664, ZNF683, ZNF717, ZNF804B, ZNF821, ZNF827, ZNF831, ZNF839, ZNFX1, ZPBP, ZPLD1, ZRANB1, ZSCAN23, ZSCAN32
Column: 12967_2026_8874_MOESM1_ESM.xlsx-Merged_Network_5_diseases_node-Matching_Attribute; 12967_2026_8874_MOESM1_ESM.xlsx-Merged_Network_5_diseases_node-name; 12967_2026_8874_MOESM1_ESM.xlsx-Merged_Network_5_diseases_node-shared_name

Genes (199): ABCA1, ACSL1, ADCY8, ADGRL2, ADGRL3, ALK, ANK1, ANK3, APBA1, ATG5, AUTS2, BCL11A, BCL11B, BMP4, BMP7, BRD3, CACNA1A, CACNA1C, CASP3, CCR2, CD28, CDH11, CDH13, CDH18, CDH2, CDH5, CDH6, CDH8, CDH9, CHD1, CNTN4, CNTNAP2, COL11A2, COL4A2, CSF3R, CSMD1, CTBP1, CTNNA1, CTNNA2, CTNNA3, CTNNB1, CTNND1, CXCR4, CXCR5, DCC, DIAPH3, DLGAP1, DOCK4, DPP6, EBF1, EFNA5, EGF, EGFR, EOMES, EPAS1, EPB41, ERBB4, ETS1, FAS, FGF10, FGF18, FGF9, FGFR2, FHIT, FOXA2, FOXO1, FOXP1, GABBR1, GABRG1, GNB1, GNB4, GNG2, GOT2, GRIA1, GRID2, GRIK2, GRIN2A, GRIN2B, GRM3, GRM8, H2BC11, H2BC13, H2BC15, HDAC2, HLA-A, HLA-B, HLA-C, HLA-DMB, HLA-DOB, HLA-DPA1, HLA-DPB1, HLA-DQA1, HLA-DQA2, HLA-DQB1, HLA-DRA, HLA-E, HLA-F, HLA-G, HMGN4, HSPA8, HTT, ICAM1, IKBKB, IL17A, IL2RA, IL6, IL6R, IRS2, ISL1, JAK1, JUN, KCNMA1, KLF4, LCP2, LEF1, LEP, LMNB1, MAF, MED1, MEIS1, MRE11, MTOR, MYC, MYCN, NCOA1, NCOA2, NCOA3, NCOR1, NCOR2, NEK2, NLGN3, NOTCH3, NR2F2, NRP1, NRXN1, NUF2, NUP205, PAK1, PAK2, PAX5, PCDH7, PDE4D, PICALM, PIK3C3, PIK3CB, PIK3CD, PLA2G4A, PLCG2, POU5F1, PPARG, PPARGC1A, PRKACB, PRKCA, PRKCE, PRKCQ, PRKG1, PROM1, PTK2, PTK2B, PTPRC, PTPRD, PTPRS, PXDNL, RAD21, RBFOX1, REST, ROBO1, ROCK1, RPL34, RPL6, RPTOR, RUNX1, RXRA, RYR2, SATB1, SEC13, SGK1, SLIT2, SMAD3, SMO, SOCS3, STAT1, STAT4, SYNE1, SYT1, TAL1, TFRC, TGFA, THBS1, THRB, THY1, TIAM1, TNFAIP3, UBD, UBE2D3, UNC5D, VCAM1, XPO1, ZIC1
Column: 12967_2026_8874_MOESM1_ESM.xlsx-top200_by_degree-Node_Name

Paper: PMC13540934 (part 1 of 2)
